Paper: PMC8075847
Gene lists read by software from the paper's tables and supplementary files (Rummagene). Names were converted to human gene symbols, whatever the organism studied; row order is not kept.

Column: main.nxml--Gene
Caption: cellular protein extracts, with 214 protein having strong affinity and 134 having intermediate affinity (**Table 1**)  DS-affinity autoantigenome from human A549 cellsDownA2MACLYACTA2ACTBACTBL2ACTN1ACTN4ADSS2AFPAGRNAHCYAKR1B1ALBALDH1A1ALDH2ALDH3A1ALDOAANP32AANP32BANP32CANP32EANXA2ANXA2P2ANXA3ANXA4ANXA5ANXA6AP3B1AP3B2AP3D1APEX1ASPHATP2A2ATP5BBRIX1C1QBPCALRCANXCAP1CAPN1CAPZBCCT8CDK11ACEBPZCLIC1CLTCCLTCL1COPACPNE3CTR9DCAF1DDB1DDX17DDX18DDX21DDX27DDX30DDX48DDX5DDX9DHX15DHX36DKC1DPP3DYNC1I2EBP2ECH1EEF1A1EEF1A2EEF1GEEF2EFTUD2EIF2AEIF3AEIF3BEIF3CLEIF3EEIF3LEIF4A1EIF5AEMG1ENO1EPHX1ESYT1EZRFKBP4FLNAFLNBFLNCFTH1G6PDGANABGAPDHGAR1GBE1GCLCGDI1GDI2GLO1GPC1GPIGRWD1GSTP1H2AFRH2AFVH2AFYH2AFY2HADHAHARSHEATR1HIST1H1BHIST1H1CHIST1H2BLHIST1H4JHIST2H2BEHIST2H3AHNRNPA2B1HNRNPCHNRNPCL1HNRNPFHNRNPH1HNRNPKHNRNPMHNRNPRHNRNPUHNRNPUL1HNRNPUL2HSP70THSP90AA1HSP90AA2HSP90AB1HSP90B1HSPA1AHSPA5HSP70BHSPA8HSPA9HSPBP1HSPG2HTATSF1IDEIL18ILF2IQGAP1ITGB1IWS1KARSKPNB1KRR1KYNULAMP2LARSLCP1LDHALDHBLEO1LMNALMNB2LRPPRCMAP1BMARSMDH2MOV10MRPL1MRPL13MRPL15MRPL17MRPL18MRPL19MRPL2MRPL23MRPL37MRPL38MRPL39MRPL45MRPL49MRPS22MRPS23MRPS27MRPS28MRPS29MRPS30MRPS34MRPS39MRPS9MSNMVPMYBBP1AMYG1MYH9MYO1ENAP1L1NCLNME1NME2NOC2LNOP2NPEPPSNPM1NRCAMNUDT21OLA1P4HBPABPC1PABPC4PAF1PAFAH1B2PAFAH1B3PCNAPDIA3PDIA4PDIA6PELP1PES1PFASPFKPPGAM2PGDPLD3PLECPLS1PLS3POP1PORPPA1PPIBPRDX1PRDX3PRDX4PRKDCPRMT1PRPF8PSAT1PSMD1PSMD6PUM1PURAPURHQARSRAB1ARALYRANGAP1RARSRBBP4RBM8ARDXRNPEPRNPS1RO60RPF2RPL10ARPL11RPL12RPL15RPL18RPL26L1RPL35ARPL4RPL5RPL6RPL7RPL7ARPL8RPLP0RPLP1RPLP2RPS15ARPS18RPS2RPS3RPS4XRPS6RPS8RPS9RPSARRBP1RRP12RRP9RRS1RSL1D1RUVBL1SAP130SERPINB1SERPINB6SERPINC1SETSF3B1SFNSLC1A5SLC2A1SLC3A2SND1SNRNP200SNRPASNRPBSNRPD1SNRPD2SNRPGSOD1SPTAN1SPTBN1SRP72SRSF1SSBSSBP1SSRP1ST13SUPT16HSUPT5HSYNCRIPTALDO1TEX10TFGTGM2TLN1TOP1TP53I3TPM1TPM2TPM3TPM4TSNTUBA1CTUBA4ATUBB4BTXNDC5TXNRD1UBA1UBCUBTFUCHL1UGDHUPF1USP7VCLVCPVIMWDR18XRCC5XRCC6YBX1YBX3YWHABYWHAEYWHAGYWHAHYWHAQYWHAZ
Genes (341): DDX17, RAB1A, GPC1, EPHX1, YWHAQ, NOC2L, LRPPRC, RPL35A, ACTA2, SPTBN1, TEX10, ITGB1, H2AZ2, POP1, RPSA, RSL1D1, PPA1, PGAM2, DKC1, SFN, EFTUD2, MRPL37, MRPL15, RPL5, AFP, DHX30, MACROH2A1, SNRNP200, HNRNPUL2, EZR, ATIC, CAPN1, MSN, LMNA, GAR1, ALDH1A1, HNRNPCL1, EIF3CL, ANXA6, PDIA6, ALB, CLTC, ECH1, MYH9, COPA, DHX36, SAP130, EIF2A, RPL8, HNRNPK, TPM1, PABPC1, MRPL17, TALDO1, RPLP1, EEF1G, PLEC, PGD, KPNB1, FTH1, ALDH3A1, ALDOA, PABPC4, YBX1, KRR1, IDE, TOP1, ACLY, SSRP1, DHX9, ATP2A2, RPL4, TXNDC5, H4C11, NUCLEOLIN, YWHAH, LAMP2, GANAB, LMNB2, TLN1, MRPS34, SNRPA, HNRNPUL1, EEF1A1, ANXA4, HADHA, MRPL23, MRPL38, EEF1A2, SSB, PLS1, ANP32A, CALR, ASPH, PRKDC, FKBP4, PRDX3, RPS8, ANP32B, H2BC13, TGM2, A2M, GPI, ADSS2, RPLP0, UBC, ACTB, PUM1, APEX1, MRPL1, CLIC1, MRPL45, MRPL19, RPL26L1, HNRNPA2B1, RPS2, NPM1, HARS1, UBA1, EIF3B, TPM2, MVP, RPF2, HSPA5, SF3B1, P4HB, DAP3, EIF4A1, HSPBP1, MAP1B, RPL7A, EMG1, PAF1, HSPG2, HSP90AA1, CCT8, POR, ANXA3, RPL12, PELP1, SNRPD1, RPL15, NOP2, EBNA1BP2, CEBPZ, RNPS1, HSPA9, EEF2, GAPDH, RPL7, PSMD1, SET, MRPS27, C1QBP, KARS1, PFKP, PLS3, SNRPD2, NUDT21, PDIA3, H1-2, DDX18, HNRNPU, MRPL39, GDI2, PRMT1, H1-5, YWHAZ, GRWD1, PPIB, PAFAH1B2, SSBP1, YWHAB, MRPS28, RO60, RANGAP1, AP3D1, ANXA5, SLC2A1, HNRNPR, YWHAG, SOD1, PSMD6, MYBBP1A, FLNB, EIF3A, TP53I3, CTR9, ACTN4, RBM8A, BRIX1, FLNC, GDI1, IQGAP1, MDH2, CLTCL1, MRPL49, MRPS23, YWHAE, NME1, ILF2, RRP9, H2BC21, RPL6, ALDH2, LDHB, RPS15A, HNRNPM, ANP32E, MRPL13, UGDH, GCLC, DDX27, RPS3, TUBA1C, ESYT1, GBE1, HNRNPC, NAP1L1, DDX21, CDK11A, PRPF8, PRDX1, WDR18, MRPL18, RPLP2, RBBP4, USP7, RNPEP, MRPS22, HSPA1A, MYO1E, AHCY, RPS9, RALY, UCHL1, LDHA, RUVBL1, RRBP1, TUBA4A, LCP1, NME2, ATP5F1B, MRPL2, PES1, OLA1, ST13, IL18, DDX5, RPL18, YBX3, RARS1, RDX, ANXA2, TSN, RRS1, PURA, KYNU, PRDX4, RPS18, HNRNPH1, SLC3A2, SLC1A5, PFAS, AGRN, XRCC6, TXNRD1, IWS1, GLO1, NPEPPS, HNRNPF, AP3B1, FLNA, AP3B2, DYNC1I2, SPTAN1, SUPT16H, HSPA1L, TUBB4B, EIF3L, PCNA, PLD3, MYG1, SERPINB6, DPP3, VIM, HSP90B1, ACTN1, H3C15, EIF5A, DDB1, RPL10A, CAP1, LARS1, PDIA4, G6PD, RPS6, UPF1, NRCAM, SRSF1, HEATR1, HSPA8, MRPS30, PSAT1, HSP90AB1, CPNE3, DHX15, H2AC1, DCAF1, VCP, ACTBL2, SNRPG, RPS4X, SUPT5H, SYNCRIP, MOV10, EIF4A3, ENO1, TPM4, LEO1, SNRPB, VCL, RPL11, XRCC5, SND1, HTATSF1, SERPINB1, UBTF, TFG, CAPZB, MRPS9, TPM3, GSTP1, RRP12, SRP72, MACROH2A2, CANX, AKR1B1, SERPINC1, PAFAH1B3, EIF3E

Column: mmc1.xlsx-GeneLists-Symbol
Caption: Multimedia component 1
Genes (342): RPS2, PSAT1, POR, DDX18, MACROH2A1, HSPG2, HNRNPU, ACTBL2, MRPL23, AP3B2, PRDX4, LOC112694756, H3C15, HNRNPK, MRPS28, DHX36, RPL18, SERPINB6, RANGAP1, DAP3, SNRPD2, MYG1, EIF4A1, TFG, EEF1A1, ALDOA, PABPC4, CLIC1, ALB, NOC2L, HSPA9, MRPL17, TUBA1C, MRPL18, MRPS9, SLC3A2, MRPL15, SPTAN1, GSTP1, VCL, DDX27, MRPL38, SPTBN1, RRS1, YWHAG, YWHAB, FTH1, RALY, MRPS22, H1-5, XRCC6, CAPN1, H2BC21, EIF4A3, TPM3, EIF6, EEF1G, ENO1, YWHAE, RPLP2, FLNA, H4C1, HSP90AA1, PRPF8, DCAF1, NPM1, ILF2, PPIB, ACTA2, ITGB1, YBX1, RPS15A, PAFAH1B3, HSPA5, CALR, SLA2, RPL10A, PRDX1, NAP1L1, RPS4X, PGAM2, SERPINB1, HEATR1, MSN, PES1, GAPDH, EIF3E, NUDT21, C1QBP, EIF3CL, DDX5, LMNA, A2M, PRMT1, MYBBP1A, RARS1, LMNB2, ESYT1, SNRPD1, HNRNPH1, AGRN, CPNE3, SNRPB, TXNDC5, WDR18, TSN, SND1, DYNC1I2, SSRP1, KPNB1, ANP32E, KYNU, RPLP0, RPS6, TP53I3, CANX, SNRPA, PPA1, MRPL2, SAP130, MRPL13, MRPL19, ATP5F1B, EFTUD2, PCNA, UBA1, PSMD6, PSMD1, PFAS, APEX1, SFN, RPL15, RPL7A, PLEC, CAP1, UPF1, LCP1, FKBP4, ALDH3A1, RAB1A, EIF3L, G6PD, RUVBL1, RO60, P4HB, ACLY, RPL26L1, ANXA6, IDE, MRPS23, UCHL1, HNRNPM, ANP32A, MACROH2A2, TPM4, PELP1, ST13, RRP12, EIF5A, MOV10, HSP90B1, SERPINC1, COPA, UBTF, CTR9, PLS3, NME1, CCT8, FLNC, MRPL1, PLS1, MYO1E, EEF1A2, RPS8, HNRNPUL1, GAR1, PFKP, KARS1, HNRNPA2B1, H2BC13, GCLC, CLTC, GANAB, ECH1, RPL5, ACTN4, EIF3B, DDX17, RBBP4, EIF3A, AKR1B1, DHX15, NOP2, SRP72, GDI2, HNRNPF, MAP1B, RPL8, HTATSF1, RRP9, IQGAP1, HSP90AB1, ACTB, TPM2, GPI, CDK11A, RPL4, PUM1, SRSF1, MYH9, MRPL39, RPL35A, SUPT16H, PAF1, USP7, RNPS1, TEX10, ANXA4, TUBB4B, MDH2, TALDO1, HSPA8, NUCLEOLIN, ASPH, RPL11, CAPZB, POP1, HSPBP1, YWHAH, LARS1, SLC2A1, NRCAM, ALDH1A1, SSB, SSBP1, EPHX1, PURA, SYNCRIP, LRPPRC, RPLP1, DKC1, MRPS34, RPL7, YBX3, RDX, AP3B1, RBM8A, TPM1, PRDX3, EMG1, TOP1, RPS18, QARS1, HSPA1L, RPL12, H2AC1, VIM, PGD, IL18, GPC1, XRCC5, FLNB, RRBP1, CLTCL1, HNRNPR, BRIX1, ANXA3, RPF2, MRPL45, HNRNPUL2, TGM2, LDHA, GDI1, H2AZ2, UGDH, GBE1, LDHB, PABPC1, AP3D1, TLN1, PRKDC, IWS1, LEO1, CEBPZ, YWHAQ, PDIA3, EIF2A, PTCD3, DDX21, HNRNPCL1, MRPS27, H1-2, RNPEP, ANP32B, SLC1A5, MRPL49, VCP, MRPL37, ADSS2, ACTN1, AFP, HADHA, RSL1D1, SOD1, ALDH2, ANXA5, DHX9, PLD3, HSPA1A, ATIC, GLO1, TUBA4A, GRWD1, NPEPPS, SF3B1, SET, YWHAZ, DDB1, MVP, ATP2A2, PAFAH1B2, SUPT5H, HARS1, OLA1, MRPS30, PDIA6, DPP3, RPL6, EBNA1BP2, RPS9, LAMP2, TXNRD1, UBC, RPS3, HNRNPC, ANXA2, DHX30, PDIA4, SNRNP200, EZR, AHCY, EEF2
